Paper: PMC8379232
Source: Rummagene, which extracts columns of genes from supplementary tables. Genes are given as human symbols even where the study used another organism, and not in the table's order.

Column: 41467_2021_25341_MOESM5_ESM.csv--HUGO
Caption: lines, sgRNA against human PTEN exon 1 was designed (https://zlab.bio/guide-design-resources/) and cloned into the LentiCRISPRv**2**  Mao_Supplementary Data 2
Genes (58): ALK, AXL, CSF1R, DDR1, DDR2, EGFR, EPHA1, EPHA10, EPHA2, EPHA3, EPHA4, EPHA5, EPHA6, EPHA7, EPHA8, EPHB1, EPHB2, EPHB3, EPHB4, EPHB6, ERBB2, ERBB3, ERBB4, FGFR1, FGFR2, FGFR3, FGFR4, FLT1, FLT3, FLT4, IGF1R, INSR, INSRR, KDR, KIT, LMTK1, LMTK2, LMTK3, LTK, MERTK, MET, MST1R, MUSK, NTRK1, NTRK2, NTRK3, PDGFRA, PDGFRB, PTK7, RET, ROR1, ROR2, ROS1, RYK, STYK1, TEK, TIE1, TYRO3
